Paper: PMC9251210
Gene lists read by software from the paper's tables and supplementary files (Rummagene). Names were converted to human gene symbols, whatever the organism studied; row order is not kept.

Column: main.nxml--Symbol
Caption: We identified 11 genes associated with cancer, inflammatory disease, and renal and urological disease (**Table 1**)  Biomarkers identified by IPA in mouse tumorsALDH1A1ALDH3A1CARD9CAV1EGFRERCC5HPIL-23ALGALS7/LGALS7BPPLVEGFD
Genes (10): ALDH1A1, ALDH3A1, CARD9, CAV1, EGFR, ERCC5, HP, IL23A, PPL, VEGFD
